Paper: PMC6724667
Gene lists read by software from the paper's tables and supplementary files (Rummagene). Names were converted to human gene symbols, whatever the organism studied; row order is not kept.

Column: supp_gr.249789.119_Supplemental_Table_S6.xlsx-Brain-TF
Caption: Supplemental Material
Genes (78): NR2F2, TBX21, NR2F1, NKX2-8, MLXIPL, ZBTB18, FOXC1, FOXB1, BACH2, KLF9, RREB1, FIGLA, TBX4, TBX15, ZNF263, FOSL2, IRF9, PBX3, CEBPA, TEAD2, MEF2C, MAFF, FOXC2, HEY1, YY1, EOMES, NFKB2, PITX3, MNT, GLI2, MXI1, TFEB, TCF4, BHLHE40, SP3, KLF14, MAX, SP2, TFAP2A, ZEB1, TP73, RHOXF1, SREBF1, SP1, OTX1, VDR, CREB1, NR4A2, OTX2, SP8, BHLHE41, HES7, E2F6, MEF2A, PAX5, SREBF2, MYC, SNAI2, ID4, TFE3, KLF4, MEF2D, TCF3, HINFP, HES5, HIC2, MGA, ZNF384, KLF5, TBX2, IRF1, TBX1, USF1, ZNF354C, TBX5, TBR1, TFEC, HEY2

Column: supp_gr.249789.119_Supplemental_Table_S6.xlsx-Heart-TF
Caption: Supplemental Material
Genes (54): TBX5, FOXB1, NR2F1, TBX1, PBX3, SP1, HIC2, FOSL2, E2F6, NR4A2, SP3, TCF4, KLF14, MEF2A, NKX2-8, SP8, SNAI2, CREB1, TP73, BACH2, RREB1, TBX4, HES7, MEF2B, FOXC1, MGA, PAX5, TFAP2A, FOXC2, TBR1, RHOXF1, KLF9, MEF2D, VDR, SP2, SREBF2, SREBF1, IRF1, PITX3, FIGLA, KLF4, ZNF263, OTX2, ZEB1, TBX21, ID4, HES5, TCF3, TBX15, KLF5, HINFP, ZNF384, OTX1, MEF2C

Column: supp_gr.249789.119_Supplemental_Table_S6.xlsx-Liver-TF
Caption: Supplemental Material
Genes (84): TFE3, CLOCK, NR2F2, GSC2, SP3, VDR, FIGLA, HEY2, FOXL1, MEF2A, CEBPD, HES5, TCF4, OTX1, TP73, OTX2, ZNF263, FOSL2, MNT, ZBTB18, KLF9, TBX15, E2F6, KLF14, TFEB, CREB1, PBX3, MGA, BHLHE41, FOXB1, ONECUT3, HES7, POU4F1, KLF4, SNAI2, ID4, PITX3, HEY1, HIF1A, MAX, TBX1, SREBF2, MEF2C, CEBPA, SREBF1, BHLHE40, USF1, NR2F1, NKX2-8, CEBPB, MEF2B, FOXD2, TBX21, CEBPE, ZNF354C, NR4A2, MEF2D, SP2, TCF3, TBX4, PAX5, ZEB1, YY1, RHOXF1, IRF1, ZNF384, HNF1A, TBX5, FOXC1, HNF1B, NFKB2, TFEC, RFX4, FOXC2, SP1, TFAP2A, TBR1, SP8, HINFP, MLXIPL, CEBPG, KLF5, HIC2, RREB1

Column: supp_gr.249789.119_Supplemental_Table_S6.xlsx-Lung-TF
Caption: Supplemental Material
Genes (91): BHLHE41, EOMES, RHOXF1, SREBF2, MXI1, TBX2, ZNF384, SP2, KLF4, IRF1, PBX3, TP73, OTX1, MAX, ZNF354C, FOXC1, HIC2, FIGLA, RREB1, GSC2, YY1, TCF3, TBX15, CEBPD, ZBTB18, CEBPE, NKX2-8, CREB1, CEBPB, NR4A2, CEBPG, BHLHE40, NHLH1, RARA, FOSL2, POU4F1, ZNF24, CEBPA, TFEC, TBR1, RFX4, KLF14, ASCL1, TBX21, HEY2, PITX3, KLF5, NR2F1, TFEB, TCF4, SP1, SNAI2, VDR, HIF1A, BACH2, MGA, TBX5, SP8, SP3, CLOCK, HINFP, KLF9, HES5, MEF2C, TFAP2A, ID4, FOXB1, MITF, PAX5, OTX2, HEY1, MEF2D, MYC, MNT, MEF2B, TFE3, SREBF1, MEF2A, USF1, FOSL1, HES7, ZNF263, NFKB2, TBX1, MLX, FOXC2, E2F4, E2F6, MLXIPL, ZEB1, TBX4

Column: supp_gr.249789.119_Supplemental_Table_S6.xlsx-Spleen-TF
Caption: Supplemental Material
Genes (76): MGA, TCF4, SP2, OTX1, MEF2B, SP3, HEY2, PBX3, NFKB2, MEF2C, ZNF354C, OTX2, HIF1A, SPIC, CEBPA, CEBPB, CEBPG, ID4, HES5, ZEB1, KLF14, KLF9, SNAI2, NR4A2, TBR1, HIC2, USF1, JUN, PITX3, MLXIPL, TBX21, NKX2-8, RREB1, NR2F1, VDR, CREB1, BHLHE41, CEBPD, TFAP2A, RHOXF1, CEBPE, TBX4, TFE3, FOXC2, ZNF384, SP1, TCF3, SP8, EOMES, YY1, SREBF2, IRF1, SREBF1, KLF4, PAX5, TBX15, TBX5, TBX1, FIGLA, MEF2D, GSC2, FOSL2, KLF5, HEY1, TFEC, TFEB, ZNF263, TP73, HES7, FOXB1, HINFP, FOXC1, BHLHE40, E2F6, MEF2A, TBX2

Column: supp_gr.249789.119_Supplemental_Table_S6.xlsx-K562-TF
Caption: Supplemental Material
Genes (73): TBX4, GATA6, KLF9, SP2, TFEC, YY1, MEF2A, JUND, POU2F2, POU3F1, TCF4, TBX15, NR2F1, ZNF354C, POU3F3, IRF1, SP1, PROP1, TFE3, KLF14, ZNF263, CTCF, PBX3, KLF4, SOX15, HES7, SP3, POU4F3, TBX1, E2F6, FOXB1, OTX1, ID4, NR4A2, JUN, PAX5, LMX1B, TFAP2A, SREBF1, SNAI2, MEF2D, CEBPA, FOXD2, FOSL2, CREB1, TBX5, RREB1, MGA, SP4, ZEB1, ZNF384, SP8, RHOXF1, MEF2C, NKX2-8, TCF3, VDR, KLF5, GSC2, NFKB2, SPIC, FOXC1, MEF2B, HES5, FOXC2, POU4F2, HNF1A, POU4F1, SREBF2, JDP2, OTX2, PITX3, ONECUT3

Column: supp_gr.249789.119_Supplemental_Table_S6.xlsx-GM12878-TF
Caption: Supplemental Material
Genes (60): FOXC2, OTX1, ZNF263, HEY1, TFEC, RHOXF1, HEY2, FOXB1, POU3F3, MEF2D, MEF2B, GSC, FOSL2, FOXC1, SOX15, TFE3, TBX4, SP2, IRF1, POU3F2, MEF2C, E2F6, GSC2, JUND, SP8, HES5, TCF4, NR2F1, POU2F1, PAX5, ONECUT3, MEF2A, E2F4, KLF4, ZNF384, NRF1, VDR, PBX3, OTX2, SP3, POU1F1, CREB1, POU3F1, HES7, TBX5, SP1, TBX1, NR4A2, ZNF354C, TBX15, MGA, YY1, KLF14, KLF9, ID4, PITX3, SREBF1, SREBF2, RREB1, SP4

Column: supp_gr.249789.119_Supplemental_Table_S1.xlsx-TF_ChIP-seq-Target
Caption: Supplemental Material
Genes (320): ZEB1, ZFP36, CEBPB, ZNF274, GATAD2B, PHB2, CREB3L1, NFRKB, MEF2B, JUNB, THRA, NR2C2, ZNF280A, SNRNP70, YBX3, ELF1, FIP1L1, RLF, HCFC1, ILF3, SAFB, CREB1, CBFA2T3, NR3C1, RBM39, CTCF, ZKSCAN1, BRCA1, ZHX1, SAP30, TRIP13, TEAD4, ZNF207, NCOA1, HSF1, TAF1, FOXK2, EHMT2, HNRNPUL1, RELB, CBFA2T2, BMI1, XRCC5, SMARCB1, ZMYM3, U2AF1, REST, NFIC, L3MBTL2, RBM17, TAF9B, ASH2L, ZNF316, ATF2, SMC3, EGR1, LARP7, TRIM28, RB1, DACH1, RBM22, MLLT1, ZBTB11, EMSY, TBX21, HMBOX1, E2F4, ZNF384, JUND, MAZ, RUNX3, MEF2A, BCL11A, ZNF639, TAF15, BATF, NR0B1, AGO1, E2F7, MYNN, FOXM1, MEIS2, CBX8, RFX1, ATF7, RNF2, SP1, ARID3A, PKNOX1, HNRNPLL, EP300, USF2, BRF1, STAT1, ZNF24, HDGF, TAF7, ARID2, GTF2F1, ZBTB7A, MTA2, HNRNPK, CHD2, PAX5, SMAD5, MNT, USF1, SKIL, IKZF1, RAD51, TBP, PYGO2, ZBTB2, MCM3, SIN3A, SMAD2, SUPT5H, FUS, UBTF, IRF4, MTA1, KDM1A, ELF4, ZZZ3, BHLHE40, ARNT, YY1, YBX1, COPS2, NCOA2, BACH1, RBM34, SAFB2, ZNF407, ETS1, NEUROD1, POLR2A, ZNF143, DEAF1, SRSF9, MTA3, NFATC1, NCOR1, TRIM24, SMAD1, RBFOX2, SETDB1, NR2F2, NBN, ZNF622, ARID1B, CCAR2, ZNF318, SMARCA5, MITF, NCOA6, PHF20, CTCFL, BDP1, ZSCAN29, NRF1, BRF2, ZNF830, MEF2C, CBX3, ESRRA, ASH1L, TBL1XR1, ZBTB40, NFYA, GMEB1, NR2C1, ATF3, TARDBP, ZNF217, MCM2, DNMT1, ARHGAP35, TAL1, CHD1, E2F1, ZNF687, WRNIP1, ZC3H11A, LEF1, SIN3B, MYBL2, NCOA4, GABPB1, NUFIP1, KLF5, FOSL1, MAFF, EED, E4F1, JUN, PBX3, GATAD2A, PTBP1, CBX1, U2AF2, DDX20, ELK1, RBBP5, EP400, RBM14, ZEB2, SOX6, NFE2, ZNF282, SMARCC2, MAX, RBM25, DPF2, ZNF184, ZBTB8A, CDC5L, BCLAF1, HDAC6, PCBP2, SUZ12, TCF7, PRDM10, KLF16, KDM5B, NKRF, PCBP1, TCF12, GABPA, CHAMP1, EBF1, ZMIZ1, BRD4, CREM, ZFP91, IRF2, MCM5, NFATC3, KDM4B, TRIM22, BRD9, PHF8, CUX1, HNRNPH1, THAP1, MXI1, PRPF4, NR2F1, CBX5, AFF1, RAD21, PAX8, GATA1, MBD2, CEBPZ, TCF7L2, ZNF592, E2F6, CTBP1, GATA2, POLR3A, NFXL1, SMARCA4, KAT8, ZBED1, RBM15, POLR2G, PML, STAT3, MYC, XRCC3, ATF4, POU5F1, SRSF7, BCOR, E2F8, SRSF3, SIX5, HDAC2, RFX5, POLR2B, GTF3C2, ZBTB5, PHF21A, MIER1, CHD4, SNIP1, MYB, SRF, SREBF1, NR2F6, STAT5A, RCOR1, RXRA, RUNX1, HDAC3, HES1, EWSR1, THRAP3, MCM7, ETV6, NFYB, NONO, CBFB, MAFK, EZH2, SPI1, FOS, ZNF263, IRF3, ZBTB33, IRF5, FOXA1, HDAC1, SMARCE1, BCL3, CC2D1A, HNRNPL, MGA, IKZF2
